Paper: PMC3663202
Gene lists read by software from the paper's tables and supplementary files (Rummagene). Names were converted to human gene symbols, whatever the organism studied; row order is not kept.

Column: 10585_2013_Article_9570.nxml--Genes
Caption: Total RNA was isolated from OSCC cells before and after TGF-β**1**  Primer Sequences Used in Real-time PCRTwist1Snail1E-cadN-cadMMP-2MMP-9TIMP-1TIMP-2MT1-MMPRANKLOPGGAPDH
Genes (7): GAPDH, MMP14, MMP2, MMP9, TIMP1, TNFRSF11B, TNFSF11
